Paper: PMC3556140
Gene lists read by software from the paper's tables and supplementary files (Rummagene). Names were converted to human gene symbols, whatever the organism studied; row order is not kept.

Column: 1471-2148-13-2.pdf-2-Unnamed_0; 1471-2148-13-2.nxml--Unnamed_0
Caption: The overall genetic diversity (π) was lower in the pied flycatcher (mean 0.004**3**)  Locus specific and average nucleotide diversity (π) and Tajima’s D estimates for each population separately and summarized over all populations within species (Tot)LocusPSMC2ARP6RABL4ETNK1ABHD10MOSPD2KIAA170620904UNKNOWNCRIPTPSMB1PPIL4DSTCBPZ08235PSMD14ADALPOLR2CPSMD6HARSWDR2402419HEPACAMAverage
Genes (16): HEPACAM, ETNK1, PSMD6, MAPDA, PPIL4, PSMC2, CRIPT, PSMB1, HARS1, PSMD14, WDR24, MOSPD2, IFT27, ABHD10, POLR2C, DST
